Paper: PMC7419044
Gene lists read by software from the paper's tables and supplementary files (Rummagene). Names were converted to human gene symbols, whatever the organism studied; row order is not kept.

Column: CAS-111-2861-s001.docx-0-Gene
Caption: 480 (Roche). RNA expression was normalized to human GAPDH. Primers are listed in Table **S1**  Supplementary Material  Click here for additional data file
Genes (5): PLS1, MMP9, MMP2, GAPDH, IQGAP1
